Paper: PMC5609924
Gene lists read by software from the paper's tables and supplementary files (Rummagene). Names were converted to human gene symbols, whatever the organism studied; row order is not kept.

Column: oncotarget-08-63324.nxml--Gene_Symbol
Caption: exist that might be risk factors for microtia, we conducted an association analysis of **3**  Results of gene-based, low-frequency variant association tests (significance level P = 2.51 × 10-4)MUC4MUC6COL4A4MYO7AAKAP12COL11A1DSPPESPNGPR98PCDH15BSNCACNA1DTPRNUSH1C
Genes (24): ADGRV1, ALMS1, BSND, COL11A1, COL4A3, COL4A4, COL9A1, DIAPH1, DIAPH3, DSPP, ESPN, FGFR2, GPSM2, HOXA1, LOXHD1, MYO15A, MYO1A, MYO7A, OTOG, PCDH15, TPRN, TRIOBP, USH1C, WFS1

Column: oncotarget-08-63324.nxml--Sample_ID
Genes (6): ADGRV1, ALMS1, COL4A4, MYO15A, MYO7A, USH1C

Column: oncotarget-08-63324.nxml--Gene
Genes (14): ADGRV1, AKAP12, BSN, CACNA1D, COL11A1, COL4A4, DSPP, ESPN, MUC4, MUC6, MYO7A, PCDH15, TPRN, USH1C
